Paper: PMC3469658
Source: Rummagene, which extracts columns of genes from supplementary tables. Genes are given as human symbols even where the study used another organism, and not in the table's order.

Column: pone.0046941.s009.xls-105_C57Agediff_2wkv4wk_p_0_001-Unnamed_1
Caption: 3, 122 probesets (representing 120 genes, Table S2) and 105 probesets (representing 104 genes; **Table S3**)  Transcripts significantly differentially expressed in spleen leukocytes between 2 weeks and 4 weeks of age only in C57BL/6 mice compared to NOD and NON mice, and their p-values and fold changes. (XLS)  Click here for additional data file
Genes (77): SLCO2B1, CDC45, FCN1, ATG2B, KIF20A, CIP2A, KCTD18, MET, CEACAM3, LTB4R, PEBP1, BORA, OAS1, RBBP8, FBXW12, TFEC, ADGRG3, NSD2, GK5, SLC36A4, DEPTOR, ERCC6L, PHF8, COXFA4L3, CSTA, CKAP4, TACC3, ADTRP, CCR3, CDC25C, PRMT2, CKAP2, LXN, TMEM216, ZWILCH, UCP2, PIK3R6, KRTAP5-4, HK3, ABCD2, FAM170A, GCM2, UTS2R, APCS, TRAK1, SSTR2, LONRF3, KIF20B, RAD51C, KIF11, RHOU, STIL, ABCA13, CTSG, DLGAP2, ADAMDEC1, DLGAP5, ELANE, DNTT, ZBTB34, DCLK3, SRBD1, PBX1, FBXO45, TNFRSF21, CASTOR1, CEP55, FAM13B, PRTN3, RPS6KB1, RACGAP1, GPR160, F2RL1, TNFSF13B, SLCO4C1, RECK, EPHA2

Column: pone.0046941.s008.xls-122NONAgediff_2wkv4wk_p_0_001-Unnamed_1
Caption: 66 probe sets (representing 65 different genes, Table 3), 122 probesets (representing 120 genes, **Table S2**)  Transcripts significantly differentially expressed in spleen leukocytes between 2 weeks and 4 weeks of age only in NON mice compared to NOD and C57BL/6 mice, and their p-values and fold changes. (XLS)  Click here for additional data file
Genes (95): SPAG5, VANGL2, FABP5, STXBP1, TMEM40, TLR4, EGFL7, TM7SF3, MINK1, ASF1B, YWHAG, DCLK1, MRPL12, SATB1, APCDD1, YIPF3, CRB3, EIF1AD, ZAP70, MBP, CCR8, IL18R1, CPLX2, CD300LG, BEX3, GJC2, SLC25A13, ZFAND4, DTL, ZNF790, TMUB1, HPN, NQO2, DCAF7, KNSTRN, UMPS, SNRNP25, DPCD, CHCHD6, AURKB, CD247, FGF6, ARHGAP17, DLEU7, GIPC1, GP5, FEZF2, TRA, SULF2, BUB1B, EEF2K, CXCR6, RASGRF1, RCC1, REEP4, KIF22, FOXM1, TXK, NMRAL1, SNX14, LMBRD1, RNPEPL1, DEPDC1B, RASL11B, MELK, GINS2, CD96, POU6F1, CDKN3, WEE1, CNOT11, DOCK2, GPATCH4, KLK6, COQ7, TMEM97, DSCC1, PIK3C2A, PLSCR3, RINL, NOP2, CHEK1, FARS2, SLC39A5, GPATCH3, TRPC4, STAT1, SLC25A53, POF1B, SLFN13, MYOF, SMARCB1, VCPIP1, METTL1, BECN1
